Gene lists read by software from the paper's tables and supplementary files (Rummagene). Names were converted to human gene symbols, whatever the organism studied; row order is not kept.

Genes (11): BCL6, CD38, CD5, MME, MPO, NCAM1, PAX5, PECAM1, PWWP3A, SDC1, SOX11
Column: 13000_2020_Article_989.nxml--Antibody
Caption: found. Immunohistochemical staining revealed the tumor cells were positive for CD20 (Fig. 2d), PAX-5, MUM-**1**  List of antibodiesCD20PAX-5MUM-1BCL-6BCL-2CD3CD5CD10CD56CD38CD138MPOCD31HHV8CyclinD1SOX11Ki-67

Paper: PMC7282072
